Gene lists read by software from the paper's tables and supplementary files (Rummagene). Names were converted to human gene symbols, whatever the organism studied; row order is not kept.

Genes (9): ACTA2, CCN2, COL1A1, COL5A1, LOXL2, PLOD2, SERPINH1, YAP1, YWHAZ
Column: main.nxml--Primers
Caption: Primers (**Table 1**)  Sequences of the used primersACTA2CCN2COL1A1COL5A1EDA-FNLOXL2PLOD2SERPINH1YAPYWHAZ

Paper: PMC6302152
